Paper: PMC11818299
Source: Rummagene, which extracts columns of genes from supplementary tables. Genes are given as human symbols even where the study used another organism, and not in the table's order.

Column: 12964_2025_2070_MOESM2_ESM.xlsx-Supp_Table3_Marker_g_CD3-Table_S3_Significant_marker_genes_in_CD3_clusters
Genes (1208): ABHD17A, ABHD2, ABI3, ABRACL, ABTB3, ACAT2, ACOT7, ACP5, ACTB, ACTG1, ADAM19, ADAM8, ADD3, ADGRE5, ADGRG1, ADGRG5, ADK, ADRB2, AFTPH, AGPAT4, AGTPBP1, AHR, AKIRIN2, AKNA, AKR1A1, AKR1C3, ALYREF, ANAPC11, ANK3, ANLN, ANP32B, ANP32E, ANXA1, ANXA2, ANXA5, AOAH, AP2S1, APBA2, APMAP, APOBEC3G, AQP3, AREG, ARHGAP9, ARID5B, ARL4C, ARL6IP1, ARPC1B, ARPC2, ARPC5, ASF1B, ASPM, ATAD2, ATAD5, ATF3, ATM, ATP1B3, ATP5F1A, ATP5F1B, ATP5F1C, ATP5F1D, ATP5IF1, ATP5MC1, ATP5MC3, ATP5ME, ATP5MF, ATP5MJ, ATP5MK, ATP5PD, ATP5PF, ATP5PO, AURKAIP1, AURKB, AUTS2, AXIN1, BACC1, BACH1, BACH2, BAG3, BANF1, BARD1, BATF, BAZ1B, BBLN, BCAS2, BCL2, BCR, BHLHE40, BIN2, BIRC3, BIRC5, BLOC1S1, BNC2, BPGM, BRCA1, BRCA2, BRD7, BRIP1, BTG1, BTG2, BTG3, BUB1, C12orf75, C1QBP, C1orf162, C1orf21, C21orf58, CACYBP, CALM2, CALM3, CAMK4, CARD11, CARD16, CARHSP1, CASK, CAST, CBX3, CBX5, CCDC167, CCDC34, CCL20, CCL3, CCL3L1, CCL4, CCL4L2, CCL5, CCNA2, CCNB2, CCR6, CCR7, CCR8, CCT3, CCT5, CCT6A, CD160, CD2, CD226, CD244, CD247, CD27, CD28, CD300A, CD38, CD3D, CD4, CD40LG, CD44, CD5, CD52, CD55, CD58, CD6, CD63, CD69, CD7, CD74, CD79A, CD81, CD82, CD83, CD8A, CD8B, CDC14A, CDC20, CDC42SE1, CDCA2, CDCA3, CDCA4, CDCA5, CDCA7, CDCA8, CDK1, CDK17, CDK2AP2, CDK4, CDKN1A, CDKN2A, CDKN2D, CDKN3, CDT1, CEBPD, CEMIP2, CENPE, CENPF, CENPH, CENPK, CENPM, CENPN, CENPP, CENPU, CENPW, CENPX, CEP128, CEP55, CEP78, CFL1, CHAF1A, CHCHD10, CHCHD2, CHEK1, CHORDC1, CHST12, CHST2, CIT, CITED2, CKAP2L, CKAP5, CKS1B, CKS2, CLIC3, CLK1, CLSPN, CLTA, CMC1, CNIH1, CNOT2, CNST, CNTRL, COPE, CORO1A, CORO1B, COTL1, COX17, COX5A, COX5B, COX6A1, COX6B1, COX6C, COX7B, COX7C, COX8A, COXFA4, CRADD, CREB1, CREM, CRIP1, CRTAM, CSNK2B, CSRNP1, CST7, CTBP2, CTLA4, CTSA, CTSB, CTSC, CTSD, CTSW, CTSZ, CX3CR1, CXCL13, CXCR4, CXCR6, CXXC5, CYBA, CYC1, DBI, DCTPP1, DCXR, DDIT3, DDT, DDX11, DDX39A, DEDD2, DEK, DENND2D, DERL3, DHFR, DHRS3, DHRS7, DIAPH3, DIP2A, DLGAP5, DNAJA1, DNAJA4, DNAJB1, DNAJB4, DNAJC9, DNMT1, DNPH1, DOK2, DPP4, DSE, DSTN, DTHD1, DTL, DTYMK, DUSP1, DUSP16, DUSP2, DUSP4, DUSP5, DUT, DYNC2I2, DYNLL1, ECHS1, ECI1, EEF1A1, EEF1B2, EEF1G, EEF2, EFHD2, EGR1, EIF2S2, EIF3E, EIF4A3, EIF5A, ELOB, ELOC, ELOVL5, EML4, EMP3, ENC1, ENO1, ENTPD1, ENY2, EOMES, EPSTI1, ERH, ERLEC1, ERN1, ESCO2, ESD, ESYT2, ETFB, EZH2, EZR, F2R, FABP5, FAM177A1, FAM3C, FAM53B, FANCI, FAS, FBXO5, FCER1G, FCGR3A, FCRL6, FDPS, FEN1, FGFBP2, FGR, FIBP, FKBP11, FKBP1A, FKBP3, FKBP4, FLNA, FLT3LG, FMNL1, FNDC3B, FOS, FOSB, FOSL2, FOXM1, FOXO1, FOXP3, FTH1, FTL, FURIN, FXYD5, FYN, G3BP2, GAB3, GADD45A, GADD45B, GADD45G, GALM, GAPDH, GAS7, GATA3, GBP2, GBP5, GFOD1, GGA2, GGCT, GGH, GINS2, GK, GK5, GLCCI1, GLRX, GLRX5, GMNN, GNA15, GNG2, GNG5, GNLY, GNPTAB, GOLM1, GPHN, GPR183, GPR65, GRAMD1B, GRINA, GSAP, GSN, GSPT1, GSTO1, GSTP1, GTF3C1, GTF3C6, GTSE1, GZMA, GZMB, GZMH, GZMK, GZMM, H1-10, H1-2, H1-3, H1-4, H1-5, H2AC11, H2AC16, H2AX, H2AZ1, H2AZ2, H3-3A, H3-3B, H3C2, H3C3, H3C4, H4C3, HADH, HAUS4, HAVCR2, HCST, HDAC9, HDGF, HELLS, HERPUD1, HINT1, HINT2, HIPK2, HIRIP3, HJURP, HLA-A, HLA-C, HLA-DPA1, HLA-DQA1, HLA-DQA2, HLA-DRA, HLA-DRB1, HLA-DRB5, HMGA1, HMGB1, HMGB2, HMGB3, HMGN1, HMGN2, HMGN3, HMMR, HNRNPA1, HNRNPA2B1, HNRNPA3, HNRNPAB, HNRNPD, HNRNPF, HNRNPLL, HNRNPR, HOPX, HPRT1, HSBP1, HSH2D, HSP90AA1, HSP90AB1, HSPA1A, HSPA1B, HSPA6, HSPA8, HSPB1, HSPD1, HSPE1, HSPH1, ICA1, ICAM1, ICAM2, ICOS, ID3, IDH2, IER2, IER3, IER3IP1, IER5, IFI27L2, IFI6, IFITM1, IFITM2, IFITM3, IFNG, IFNGR1, IFT25, IGF2R, IGFBP7, IGFLR1, IKZF2, IL10RA, IL12RB2, IL18RAP, IL2RA, IL2RB, IL2RG, IL32, IL4I1, IL6ST, IL7R, INPP5F, IQGAP2, IRF1, IRF4, IRF8, ISCU, ISG15, ISOC2, ITGAL, ITGAM, ITGAX, ITGB2, ITGB3BP, ITGB7, ITM2A, ITM2C, JAK1, JAZF1, JCHAIN, JMY, JPT1, JUN, JUNB, JUND, KCNQ5, KDM6B, KIF11, KIF14, KIF15, KIF20B, KIF22, KIF23, KIF2C, KIFC1, KIR2DL3, KLF12, KLF2, KLF3, KLF6, KLRB1, KLRC1, KLRC2, KLRC3, KLRC4, KLRD1, KLRF1, KLRK1, KNL1, KNTC1, KPNA2, LAG3, LAIR1, LAIR2, LAPTM5, LAT, LAT2, LDHA, LDHB, LDLRAD4, LEF1, LEPROTL1, LGALS1, LGALS3, LGR6, LIG1, LINGO2, LITAF, LMNA, LMNB1, LMNB2, LPCAT1, LRIG1, LSM2, LSM3, LSM4, LSM5, LTB, LY6E, LY75, LYN, LYST, MACROH2A1, MAD2L1, MAD2L2, MAFF, MAGEH1, MAL, MALT1, MAN1A2, MAP3K8, MAPK1, MAPRE2, MAST4, MATK, MAZ, MBP, MCL1, MCM2, MCM3, MCM4, MCM5, MCM6, MCM7, MCTP2, MDH1, MDH2, MEA1, MELK, METRNL, MICOS10, MIF, MIS18BP1, MKI67, MMP23B, MND1, MPC2, MPZL3, MRPL12, MRPL13, MRPL18, MRPL27, MRPL51, MRPL52, MRPL57, MRPS15, MRPS34, MTHFD1, MTSS1, MVD, MXRA7, MYADM, MYBL2, MYL6, MYO1F, MYO1G, MYOM2, MZB1, MZT2A, MZT2B, NAA38, NACA, NAMPT, NAP1L1, NASP, NCALD, NCAM1, NCAPD2, NCAPD3, NCAPG, NCAPG2, NCAPH, NCF4, NCK2, NCOA1, NCOA3, NCOR2, NCR1, NCR3, NDC80, NDUFA11, NDUFA12, NDUFA13, NDUFA2, NDUFA6, NDUFA7, NDUFAB1, NDUFAF3, NDUFB1, NDUFB10, NDUFB11, NDUFB2, NDUFB3, NDUFB4, NDUFB7, NDUFC1, NDUFC2, NDUFS5, NDUFS6, NDUFS7, NDUFS8, NDUFV2, NELL2, NENF, NEU1, NFE2L2, NFIL3, NFKB1, NFKBIA, NFKBID, NFKBIZ, NHP2, NIBAN1, NINJ1, NKG7, NME1, NME2, NOP53, NOP58, NOSIP, NPM1, NR3C1, NR4A1, NR4A2, NRM, NSD2, NSD3, NUCKS1, NUDT1, NUF2, NUSAP1, NUTF2, OAZ1, OCIAD2, ORC6, OSBPL5, OTULIN, P2RY10, P2RY8, PA2G4, PABPC1, PAICS, PARK7, PARP1, PBX4, PBXIP1, PCBD1, PCLAF, PCNA, PDCD1, PDCD5, PDE3B, PDE4B, PDE4D, PDE7A, PDGFD, PDIA6, PEBP1, PELI1, PER1, PFKFB3, PFKL, PFN1, PGAM1, PHACTR2, PHB1, PHF19, PHLDA1, PHPT1, PHTF2, PIK3AP1, PIK3R1, PIM2, PIM3, PITPNC1, PKM, PKMYT1, PKN1, PLAC8, PLCB1, PLCG2, PLCL1, PLEK, PLEKHA1, PLEKHG3, PLIN2, PLK3, PLP2, PMAIP1, PNP, POLA1, POLQ, POLR2E, POLR2K, POLR2L, POMP, PPA1, PPDPF, PPIA, PPM1G, PPM1L, PPP1CA, PPP1CB, PPP1R14B, PPP1R15A, PPP1R15B, PPP1R16B, PPP2R5C, PPP3CC, PRC1, PRDM1, PRDX1, PRDX2, PRDX3, PRDX4, PRELID1, PREX1, PRF1, PRIM2, PRKCA, PRKCB, PRKCH, PRKDC, PRMT2, PRNP, PRSS23, PSIP1, PSMA2, PSMA3, PSMA4, PSMA7, PSMB10, PSMB2, PSMB3, PSMB6, PSMB7, PSMB9, PSMC3, PSMD4, PSMD8, PSME2, PSMG2, PTGDR, PTGDS, PTMA, PTMS, PTPN12, PTPN18, PTPN4, PTPRE, PTTG1, PXMP2, PXN, PYHIN1, RAB27A, RAB29, RAB5IF, RAC1, RACGAP1, RACK1, RAD21, RAD23A, RAD51AP1, RALY, RAMP1, RAN, RANBP1, RAP1A, RAP1B, RAP1GAP2, RASA3, RASSF1, RBBP7, RBM17, RBM38, RBPJ, RBX1, RDH10, REL, RFWD3, RGCC, RGS1, RGS2, RGS3, RHBDD2, RHEB, RHOB, RHOC, RHOG, RIN3, RIPK2, RIPOR2, RNASEH2A, RNF19A, ROMO1, RORA, RPA3, RPL10, RPL10A, RPL11, RPL12, RPL13, RPL13A, RPL14, RPL15, RPL17, RPL18, RPL18A, RPL19, RPL21, RPL22, RPL23, RPL23A, RPL24, RPL26, RPL27, RPL27A, RPL28, RPL29, RPL3, RPL30, RPL31, RPL32, RPL34, RPL35, RPL35A, RPL36, RPL36A, RPL37, RPL37A, RPL38, RPL39, RPL4, RPL41, RPL5, RPL6, RPL7, RPL7A, RPL8, RPL9, RPLP0, RPLP1, RPLP2, RPS12, RPS13, RPS14, RPS15, RPS15A, RPS16, RPS17, RPS18, RPS19, RPS2, RPS21, RPS23, RPS25, RPS27A, RPS27L, RPS28, RPS3, RPS3A, RPS4X, RPS5, RPS6, RPS7, RPS8, RPS9, RPSA, RRM1, RRM2, RTKN2, RUNX2, RUNX3, RUVBL2, S100A11, S100A4, S1PR1, S1PR5, SAC3D1, SAE1, SAMD3, SAMHD1, SAMSN1, SARAF, SAT1, SCLT1, SDF2L1, SDHC, SEC11C, SEC14L1, SELENOH, SELL, SELPLG, SEM1, SERBP1, SERF2, SERPINA1, SERPINB9, SERPINH1, SESN1, SET, SETBP1, SFMBT2, SGCD, SGMS1, SH2D1B, SH2D2A, SH3BP5, SHMT2, SIPA1, SIRPG, SIT1, SIVA1, SKA2, SKAP1, SLA2, SLAMF1, SLBP, SLC15A4, SLC25A1, SLC25A5, SLC2A3, SLC4A10, SLC7A5, SMAP2, SMC1A, SMC2, SMC3, SMC4, SNRNP25, SNRPB, SNRPC, SNRPD1, SNRPE, SNRPF, SNRPG, SNX9, SOCS1, SOCS3, SOD1, SOD2, SORL1, SPATS2L, SPC25, SPN, SPOCK2, SPON2, SPRY2, SQSTM1, SRM, SRP9, SRRT, SRSF7, SSBP3, SSH2, SSR3, SSR4, SSRP1, STAM, STARD3NL, STAT1, STAT3, STAT4, STIL, STIM1, STING1, STK38, STMN1, SUB1, SUMO2, SUN2, SUPT16H, SUZ12, SYNE1, SYNE2, SYNGR1, SYNGR2, SYTL1, SYTL3, TAB2, TACC3, TAGAP, TALDO1, TAMALIN, TBC1D4, TBX21, TBXAS1, TCEA1, TCF19, TCF7, TENT5C, TESC, TEX14, TFDP1, TFDP2, TFRC, TGFB1, TGFBR3, THADA, THEMIS, THEMIS2, THOC3, TIGIT, TIMM10, TIMM8B, TIMP1, TK1, TKT, TLE1, TLE5, TLK1, TMEM106C, TMEM123, TMEM14C, TMEM258, TMIGD2, TMPO, TMSB10, TNF, TNFAIP3, TNFRSF18, TNFRSF1B, TNFRSF25, TNFRSF4, TNFRSF9, TNFSF14, TNFSF9, TNIK, TOB1, TOMM5, TOP2A, TOX, TOX2, TPI1, TPM4, TPST2, TPT1, TPX2, TRAF1, TRAF3, TRAPPC1, TRAPPC10, TRIM28, TROAP, TSC22D3, TSPAN5, TTC38, TTC39C, TTN, TUBA1A, TUBA1B, TUBA1C, TUBA4A, TUBB, TUBB4B, TXK, TXN, TXNDC11, TXNDC17, TXNDC5, TXNIP, TYMP, TYMS, TYROBP, UAP1, UBB, UBC, UBE2B, UBE2C, UBE2F, UBE2S, UBE2T, UCP2, UGP2, UHRF1, UQCC2, UQCR10, UQCRC1, UQCRH, UQCRQ, USP1, USP12, USP15, UTRN, UXS1, VAV3, VCL, VDAC1, VDAC3, VIM, VPS37B, WDR76, WHAMM, XBP1, XCL1, XCL2, YBX1, YES1, YIPF5, YPEL5, YWHAB, YWHAE, YWHAH, YWHAQ, ZAP70, ZBP1, ZBTB16, ZC3H12A, ZC3H12D, ZC3H7A, ZCRB1, ZDHHC12, ZEB1, ZEB2, ZFAND2A, ZFP36, ZFP36L2, ZNF292, ZNF331, ZNF600, ZNF706, ZNRF1, ZNRF2, ZWINT

Column: 12964_2025_2070_MOESM2_ESM.xlsx-Supp_Table4_Marker_g_CD8-Unnamed_1
Genes (1506): A1BG, ABCB1, ABCC1, ABCG1, ABHD17A, ABHD17B, ABHD2, ABL1, ACAP1, ACTB, ACTG1, ACTR2, ACTR3, ADAM10, ADAM8, ADAMTS10, ADAMTS17, ADCY7, ADD1, ADD3, ADGRE5, ADGRG1, ADGRG5, ADIPOR2, ADRB2, AGO2, AGPAT4, AGTPBP1, AHNAK, AHR, AIP, AKAP13, AKAP5, AKIRIN2, AKNA, AKR1C3, AKT3, ALYREF, ANAPC11, ANK3, ANP32A, ANP32B, ANP32E, ANXA1, ANXA2, ANXA4, ANXA5, ANXA6, AOAH, AP2S1, APBA2, APLP2, APOBEC3G, APOL6, AQP3, ARAF, ARAP1, ARAP2, AREG, ARHGAP10, ARHGAP30, ARHGAP9, ARHGDIA, ARHGDIB, ARHGEF3, ARIH2, ARL4C, ARL5A, ARL6IP1, ARPC1B, ARPC2, ARPC3, ARPC4, ARPC5, ARPC5L, ARRB1, ARRB2, ARRDC2, ASAH1, ASAP1, ASCL2, ASF1B, ASPM, ATAD2, ATF3, ATG4D, ATM, ATP10A, ATP1B3, ATP2B1, ATP2B4, ATP5F1A, ATP5F1B, ATP5F1C, ATP5F1D, ATP5F1E, ATP5IF1, ATP5MC2, ATP5MC3, ATP5MF, ATP5MG, ATP5MJ, ATP5MK, ATP5PB, ATP5PD, ATP5PF, ATP5PO, ATP8A1, ATXN1, ATXN7L1, AURKAIP1, AXIN1, B2M, B3GAT1, B3GNT2, B4GALT1, BACC1, BACH2, BANF1, BAX, BAZ1B, BBC3, BCAS3, BCAS4, BCL11B, BCL2, BCL9L, BCR, BHLHE40, BICDL1, BIN2, BIRC3, BIRC5, BLOC1S1, BMAL1, BNC2, BORCS5, BPGM, BPTF, BRD7, BRK1, BSG, BST2, BTG1, BTG2, BTG3, BTN3A1, BTN3A2, BTN3A3, BUB3, C11orf21, C12orf75, C1GALT1, C1orf21, CA5B, CACNA2D2, CACYBP, CADM1, CALCOCO1, CALM2, CALM3, CALR, CAMK4, CAP1, CAPG, CAPN2, CAPNS1, CAPZB, CARD11, CARD16, CARHSP1, CASK, CASP8, CASS4, CAST, CBX3, CBX5, CCDC107, CCDC141, CCDC167, CCDC88C, CCDC91, CCL20, CCL3, CCL4, CCL4L2, CCL5, CCND3, CCNH, CCNL1, CCT3, CCT6A, CD160, CD164, CD2, CD226, CD244, CD247, CD27, CD28, CD2BP2, CD300A, CD37, CD38, CD3D, CD3E, CD3G, CD40LG, CD44, CD47, CD48, CD5, CD52, CD53, CD55, CD58, CD6, CD63, CD69, CD7, CD74, CD81, CD82, CD83, CD84, CD8A, CD8B, CD96, CD99, CDC14A, CDC25B, CDC27, CDC42EP3, CDC42SE1, CDC42SE2, CDK2AP2, CDKN1A, CDKN1B, CDKN2D, CDKN3, CDT1, CDYL, CEBPD, CEMIP2, CENPF, CENPK, CENPM, CENPX, CEP78, CERCAM, CFL1, CHCHD10, CHCHD2, CHORDC1, CHPT1, CHST2, CHSY3, CITED2, CKLF, CKS1B, CLEC2B, CLEC2D, CLIC1, CLIC3, CLK1, CLSPN, CLTA, CMC1, CMKLR1, CNN2, CNOT6L, CNTRL, COL6A2, COPE, CORO1A, CORO7, COTL1, COX17, COX5A, COX5B, COX6A1, COX6B1, COX6C, COX7A2, COX7B, COX8A, COXFA4, CPQ, CPT1A, CRADD, CRBN, CREB1, CREM, CRIM1, CRIP1, CRTAM, CRY1, CRYBG1, CSF1, CSNK2B, CSRNP1, CST7, CTBP1, CTBP2, CTLA4, CTSB, CTSC, CTSW, CUTA, CUX1, CX3CR1, CXCR2, CXCR3, CXCR4, CXCR6, CXXC5, CYB561D2, CYB5B, CYBA, CYCS, CYFIP2, CYRIA, CYRIB, CYTH1, CYTH3, CYTH4, CYTIP, DAPK2, DBI, DCTN3, DCXR, DDIT3, DDOST, DDX21, DDX24, DDX39A, DDX3X, DDX5, DEDD2, DEK, DENND2D, DENND3, DENND4A, DENND4C, DENND6A, DGKA, DGKH, DHRS7, DIAPH1, DIP2A, DNAJA1, DNAJB1, DNAJB4, DNAJC1, DNAJC8, DNAJC9, DNMT1, DNPH1, DOCK5, DOCK8, DOK2, DPEP2, DPYD, DSTN, DTYMK, DUSP1, DUSP10, DUSP16, DUSP2, DUSP4, DUSP5, DUT, DYNLL1, EBP, EDARADD, EDF1, EEF1A1, EEF1B2, EEF1G, EEF2, EEIG1, EFHD2, EFNA5, EGR1, EID1, EIF3A, EIF3E, EIF4A3, EIF4EBP2, EIF4G3, EIF5A, ELF1, ELF2, ELOB, ELOC, ELOVL5, EML4, EMP3, ENC1, ENO1, ENPP4, ENY2, EOMES, EPAS1, EPB41, EPB41L4A, EPDR1, EPG5, ERBIN, ERGIC1, ERH, ERN1, ESYT2, ETS1, EVA1C, EVL, EWSR1, EZH2, EZR, FABP5, FAF1, FAM107B, FAM117A, FAM169A, FAM177A1, FAM3C, FAM53B, FANCI, FASLG, FAU, FBXW5, FCER1G, FCGR3A, FCRL3, FCRL6, FDPS, FEZ1, FGFBP2, FGL2, FGR, FKBP1A, FKBP5, FLNA, FLT3LG, FMNL1, FNBP1, FNDC3B, FOS, FOSB, FOSL2, FOXO1, FOXP1, FRY, FTH1, FTL, FUT8, FXYD5, FYB1, FYN, G3BP2, G6PD, GAB3, GABARAP, GADD45B, GADD45G, GALC, GALM, GALNT10, GALNT11, GALNT3, GAPDH, GAS7, GATA3, GBP5, GCHFR, GCSAM, GDI2, GFOD1, GGA2, GIMAP4, GIMAP7, GK5, GLG1, GLIPR2, GLRX, GNAI2, GNAL, GNAQ, GNAS, GNB2, GNG2, GNG5, GNLY, GNPTAB, GOLM1, GPD2, GPR132, GPR141, GPR174, GPR183, GPR65, GPRIN3, GPSM3, GPX4, GRAMD1A, GRAMD1B, GSAP, GSPT1, GSTK1, GSTP1, GTF3C1, GYPC, GZMA, GZMB, GZMH, GZMK, GZMM, H1-10, H1-2, H1-3, H1-4, H1-5, H2AC11, H2AX, H2AZ1, H2AZ2, H3-3A, H3-3B, H3C2, H3C4, H4C3, HAUS3, HCST, HDAC7, HDAC9, HDDC2, HDGF, HELB, HELLS, HERPUD1, HERPUD2, HEXA, HIC1, HINT1, HIPK2, HIVEP2, HIVEP3, HLA-B, HLA-C, HLA-DPA1, HLA-DPB1, HLA-DQA2, HLA-DQB1, HLA-DRA, HLA-DRB1, HLA-DRB5, HLA-E, HMGA1, HMGB1, HMGB2, HMGN1, HMGN2, HMGN3, HNRNPA1, HNRNPA3, HNRNPAB, HNRNPD, HNRNPF, HNRNPL, HNRNPLL, HNRNPM, HNRNPR, HOOK2, HP1BP3, HPCAL1, HSD17B11, HSH2D, HSP90AA1, HSP90AB1, HSP90B1, HSPA1A, HSPA1B, HSPA6, HSPA8, HSPD1, HSPE1, HSPH1, HTT, ICAM1, ICAM2, ICOS, ID2, IDH2, IDI1, IER2, IER5, IER5L, IFI16, IFI27L2, IFIT2, IFIT3, IFITM2, IFITM3, IFNG, IFRD1, IFT25, IGF2R, IGFBP7, IGFLR1, IKZF3, IL10RA, IL12RB2, IL18RAP, IL21R, IL2RB, IL32, IL4I1, IL6ST, IL7R, ILF2, ILF3, ILKAP, INPP4A, INPP5D, INPP5F, IQGAP1, IQGAP2, IQSEC1, IRF1, IRF4, IRF8, ITCH, ITGA1, ITGA4, ITGA5, ITGAD, ITGAL, ITGAM, ITGAX, ITGB1, ITGB2, ITGB7, ITK, ITM2B, ITM2C, IVNS1ABP, JAKMIP2, JAML, JAZF1, JMJD1C, JPT1, JUN, JUNB, JUND, KBTBD2, KCNA3, KCNQ5, KDM6B, KHDRBS1, KIF22, KIFC1, KIFC3, KIR2DL3, KIR3DL2, KIZ, KLF12, KLF13, KLF2, KLF3, KLF6, KLRB1, KLRC2, KLRC3, KLRC4, KLRD1, KLRF1, KLRK1, KPNA2, LAG3, LAIR1, LAIR2, LAMP1, LAPTM5, LAT2, LBH, LCK, LCP2, LDB2, LDHA, LDHB, LDLRAD4, LEF1, LEPROTL1, LFNG, LGALS1, LGALS3, LGR6, LILRB1, LIME1, LIPA, LITAF, LLGL2, LMNA, LMNB1, LNPEP, LPAR2, LPCAT1, LPIN1, LPXN, LRBA, LRIG1, LRP10, LRRFIP1, LSM14A, LSM3, LSM4, LSM5, LSP1, LTB, LTBP3, LTBP4, LY9, LYAR, LYN, LYST, MACF1, MACROH2A1, MADD, MAN1A1, MAP1LC3A, MAP1LC3B, MAP2K3, MAP2K5, MAP3K8, MAP4K5, MAPK1, MAPRE2, MAST3, MATK, MAZ, MBD2, MBD5, MBNL1, MBP, MCL1, MCM3, MCM5, MCM7, MCUB, MDFIC, MDH1, MDH2, METRNL, MGAT4A, MIB2, MICOS10, MID1IP1, MIEN1, MIF, MIS18BP1, MKI67, MLC1, MMP23B, MMP24OS, MPPE1, MPRIP, MPZL3, MRPL10, MRPL51, MRPL57, MRPS6, MS4A6A, MSN, MT-ATP6, MT-CO1, MT-CO3, MT-ND6, MT1E, MT1X, MTPN, MTSS1, MVD, MXRA7, MYADM, MYBL1, MYBL2, MYCBP2, MYL12A, MYL6, MYLIP, MYO1E, MYO1F, MYO1G, MYO6, MYOM2, MZT2A, MZT2B, NAA38, NAB1, NAMPT, NAP1L1, NAP1L4, NASP, NBL1, NCALD, NCAM1, NCF1, NCK2, NCOA1, NCOR2, NCR3, NDUFA1, NDUFA11, NDUFA12, NDUFA13, NDUFA2, NDUFA6, NDUFA7, NDUFAF3, NDUFB10, NDUFB11, NDUFB2, NDUFB4, NDUFB7, NDUFB9, NDUFC2, NDUFS5, NDUFS6, NDUFS7, NDUFS8, NEDD8, NEK1, NEK7, NELL2, NENF, NEU1, NFATC1, NFATC2, NFATC3, NFE2L2, NFKB1, NFKBIA, NFKBIZ, NHERF1, NIBAN1, NIN, NKG7, NME1, NME2, NME4, NMUR1, NOL4L, NOP53, NPC1, NPM1, NPRL2, NR1D2, NR3C1, NR4A1, NR4A2, NR4A3, NSD2, NUAK1, NUCB2, NUCKS1, NUCLEOLIN, NUDT1, NUDT4, NUSAP1, NUTF2, OASL, OAZ1, ODC1, ODF2L, OFD1, OPTN, OSBPL5, OSTF1, OXNAD1, P2RY10, P2RY11, P2RY8, P4HB, PA2G4, PABPC1, PAFAH2, PAG1, PALLD, PARD6G, PARK7, PARP1, PARP15, PARP8, PARVG, PATJ, PATL2, PAXX, PBX3, PBX4, PBXIP1, PCLAF, PCNA, PDCD4, PDCD5, PDE4B, PDE4D, PDE7A, PDGFD, PDIA3, PDIA6, PDLIM1, PEBP1, PECAM1, PELI2, PER1, PFKFB3, PFN1, PGAM1, PGGHG, PGK1, PHACTR2, PHB1, PHF19, PHF21A, PHIP, PHLDA1, PHLDB2, PHYKPL, PICALM, PIK3AP1, PIK3IP1, PIK3R1, PIK3R5, PIM1, PIM2, PIM3, PITPNC1, PKM, PKMYT1, PKN1, PLAAT4, PLAC8, PLCB1, PLCG1, PLCG2, PLEC, PLEK, PLEKHA1, PLEKHF1, PLEKHG3, PLEKHO1, PLK3, PLOD1, PLP2, PLXNC1, PMEPA1, PNP, PNRC1, POFUT4, POLR2E, POLR2L, POMP, PPDPF, PPIA, PPIB, PPM1G, PPM1L, PPP1CA, PPP1CB, PPP1CC, PPP1R15A, PPP1R15B, PPP1R16B, PPP1R18, PPP1R2, PPP2R5A, PPP2R5C, PPP3CA, PPP3CC, PPP4C, PRDX1, PRDX2, PRDX3, PRDX5, PRDX6, PRELID1, PRF1, PRKACB, PRKCA, PRKCB, PRKCH, PRKD3, PRKDC, PRMT2, PRNP, PRR5, PRR5L, PRSS23, PRSS57, PSAP, PSIP1, PSMA2, PSMA6, PSMA7, PSMB1, PSMB10, PSMB2, PSMB3, PSMB6, PSMB8, PSMB9, PSMC3, PSMD8, PSME2, PSTPIP1, PTBP1, PTCH1, PTGDR, PTGDS, PTGER2, PTGER4, PTMA, PTMS, PTP4A2, PTPN12, PTPN18, PTPN4, PTPN6, PTPRA, PTPRC, PTPRE, PTPRM, PTTG1, PXN, PYHIN1, QKI, R3HDM4, RAB11A, RAB11FIP1, RAB27A, RAB29, RAB2A, RAB37, RAB5IF, RABGAP1L, RAC1, RAC2, RAD21, RAD23A, RALY, RAN, RANBP1, RANBP2, RAP1B, RAP1GAP2, RAP2A, RAP2B, RAPGEF1, RAPGEF6, RASA1, RASA3, RASGEF1B, RASGRP2, RASSF1, RASSF3, RASSF4, RBBP4, RBBP7, RBM17, RBM39, RBMS1, RBPJ, RBX1, RCAN3, RCBTB2, RDH10, REL, RELL1, RESF1, RGCC, RGS10, RGS19, RGS3, RGS9, RHBDD2, RHBDF2, RHEB, RHOB, RHOBTB3, RHOC, RHOH, RILPL2, RIN3, RIPK2, RIPOR2, RNASET2, RNF126, RNF166, RNF19A, RNPEPL1, RO60, ROMO1, RORA, RPA3, RPL10, RPL10A, RPL11, RPL13, RPL14, RPL19, RPL21, RPL22, RPL23A, RPL28, RPL29, RPL3, RPL30, RPL32, RPL34, RPL35, RPL35A, RPL36A, RPL36AL, RPL38, RPL39, RPL4, RPL41, RPL6, RPL8, RPL9, RPLP0, RPLP1, RPS12, RPS13, RPS14, RPS15, RPS15A, RPS17, RPS18, RPS20, RPS21, RPS24, RPS25, RPS27, RPS27A, RPS27L, RPS28, RPS29, RPS3A, RPS4X, RPS6, RPS6KA1, RPS6KA3, RPSA, RPTOR, RRAS2, RRBP1, RRM2, RSRP1, RSU1, RTN4, RUNX3, S100A10, S100A11, S100A4, S100A6, S100PBP, S1PR1, S1PR4, S1PR5, SAE1, SAMD3, SAMHD1, SAMSN1, SARAF, SAT1, SBK1, SCAPER, SCLT1, SCP2, SEC61B, SEC61G, SEL1L3, SELENOH, SELENOW, SELPLG, SEM1, SERBP1, SERF2, SERINC5, SERPINB6, SERPINB9, SERTAD1, SET, SETBP1, SF3A2, SF3B2, SF3B6, SFMBT2, SFXN1, SGCD, SGK1, SH2D1A, SH2D1B, SH2D2A, SH3BGRL, SH3BGRL3, SH3BP5, SH3GLB1, SH3KBP1, SIGIRR, SIK3, SIPA1L1, SIRAL2, SIRPG, SIT1, SIVA1, SKA2, SKAP1, SLA2, SLAMF1, SLBP, SLC12A7, SLC15A4, SLC25A3, SLC25A5, SLC2A3, SLC30A8, SLC35E1, SLC38A2, SLC44A2, SLC4A10, SLC4A4, SLC7A5, SLCO3A1, SLCO4C1, SLF1, SMAD2, SMAD3, SMAP2, SMARCA2, SMC2, SMC3, SMC4, SMCHD1, SMCO4, SMYD3, SNAP47, SNRK, SNRPA, SNRPB, SNRPC, SNRPD1, SNRPD2, SNRPE, SNRPF, SNRPG, SNX18, SNX9, SOCS1, SOCS3, SOD1, SON, SORL1, SPATS2L, SPECC1, SPN, SPOCK2, SPON2, SPPL2A, SPRY1, SPRY2, SPTBN1, SQSTM1, SRP14, SRP9, SRPK2, SRRT, SRSF10, SRSF7, SRSF9, SSBP3, SSBP4, SSH1, SSH2, SSX2IP, ST3GAL4, ST8SIA1, ST8SIA6, STAG1, STARD3NL, STAT1, STAT4, STK10, STK17A, STK17B, STK26, STK38, STK39, STK4, STMN1, STRBP, SUB1, SUMO2, SUN2, SUPT3H, SUPT4H1, SUSD1, SUZ12, SYNE1, SYNE2, SYNGR1, SYNRG, SYPL1, SYT11, SYTL1, SYTL2, TACC3, TAF15, TAFA1, TAGAP, TAGLN2, TALDO1, TANK, TAOK3, TBC1D4, TBC1D5, TBCA, TBCB, TBX21, TBXAS1, TC2N, TCEA1, TCF25, TCF7, TCIRG1, TENT4B, TENT5A, TENT5C, TES, TEX14, TFDP1, TFDP2, TFEB, TFRC, TGFBR1, TGFBR2, TGFBR3, THEMIS, THEMIS2, THRAP3, TIGIT, TIMP1, TK1, TKT, TLE1, TLE5, TLN1, TMA7, TMBIM1, TMCC3, TMEM106C, TMEM123, TMEM14B, TMEM14C, TMEM181, TMEM238, TMEM258, TMEM50A, TMEM71, TMPO, TMSB10, TNF, TNFAIP3, TNFAIP8, TNFRSF9, TNFSF8, TNFSF9, TNIK, TNIP3, TOMM5, TOP2A, TOX, TOX2, TP53INP1, TPI1, TPM3, TPM4, TPP1, TPST2, TPT1, TPX2, TRAF1, TRAF5, TRAPPC1, TRAT1, TRIM28, TSC22D3, TSPAN14, TSPAN2, TSPAN32, TSPAN5, TSPOAP1, TSPYL2, TTC16, TTC38, TTC39C, TTN, TUBA1A, TUBA1B, TUBA1C, TUBA4A, TUBB, TUBB2A, TUBB4B, TVP23C, TXK, TXN, TXNDC17, TXNIP, TXNL4A, TYMS, UAP1, UBAC2, UBALD2, UBASH3B, UBC, UBE2C, UBE2E3, UBE2F, UBE2I, UBE2L3, UBE2S, UBL3, UCHL5, UCP2, UFC1, UHMK1, UPP1, UQCR10, UQCRH, UQCRQ, USP1, USP24, USP28, USP36, UST, UTRN, UVRAG, VAMP5, VAMP8, VAV3, VCL, VDAC1, VIM, VOPP1, VPS26B, VPS29, VPS37B, WARS1, WASF2, WDR1, WDR45, WDR83OS, WDSUB1, WHAMM, WHRN, WIPF1, WNK1, XBP1, XCL1, XCL2, XRCC5, YBX1, YBX3, YES1, YIPF5, YPEL3, YWHAB, YWHAE, YWHAH, YWHAQ, ZAP70, ZBP1, ZBTB16, ZBTB44, ZC3H12A, ZCCHC17, ZDBF2, ZDHHC14, ZEB1, ZEB2, ZFAND2A, ZFAND3, ZFAND5, ZFP36, ZFP36L1, ZFP36L2, ZNF276, ZNF331, ZNF600, ZNF609, ZNF683, ZNF831, ZWINT, ZYX

Column: 12964_2025_2070_MOESM2_ESM.xlsx-Supp_Table6_CD8_scoring-Table_S6_Genes_used_in_the_calculation_of_T_cell_functions
Genes (16): CTLA4, GZMA, GZMB, HAVCR2, IFNG, KLRG1, LAG3, LAYN, MCM6, MKI67, PCNA, PDCD1, PRF1, TIGIT, TNF, TOP2A

Column: 12964_2025_2070_MOESM2_ESM.xlsx-Supp_Table8_Lineage_associ_gene-Table_S8_Genes_associated_with_pseudo-time_of_two_lineages
Genes (742): ABI3, ABRACL, ACAT2, ACOT7, ACP5, ACSL4, ACTN4, ACTR2, ACTR3, ADAM8, ADGRG1, AHNAK, AIP, ALOX5AP, ALYREF, ANAPC11, ANP32A, ANP32B, ANP32E, ANXA1, ANXA2, ANXA5, AOAH, AP1M1, AP2S1, APOBEC3C, ARF5, ARHGAP30, ARHGAP9, ARHGDIA, ARHGDIB, ARID5B, ARL15, ARL3, ARL4A, ARL4C, ARNT, ARPC1B, ARPC2, ARPC3, ARPC4, ASAP1, ASB2, ASXL2, ATAD2, ATF3, ATG5, ATP5F1D, ATP5F1E, ATP5IF1, ATP5MC2, ATP6AP2, ATP6V0D1, ATRX, ATXN1, B4GALT1, BACC1, BAG3, BANF1, BARD1, BCAS4, BLOC1S1, BORCS6, BRD10, BRK1, BSG, BST2, BTG2, BTG3, BTN3A2, BUB3, C12orf75, CACYBP, CALM1, CALM2, CALR, CAMK2G, CAMK4, CAPG, CAPZB, CARD11, CARHSP1, CASK, CBX3, CBX5, CCDC141, CCDC167, CCDC18, CCDC91, CCL3, CCL4, CCL4L2, CCNH, CCNI, CCT5, CD244, CD247, CD2BP2, CD37, CD44, CD52, CD63, CD69, CD83, CD8B, CD99, CDC14A, CDC25B, CDK14, CDK2AP2, CDK4, CDKN1A, CDKN2C, CEACAM21, CELF2, CEMIP2, CENPX, CFLAR, CHCHD2, CHIC2, CHKB, CHST11, CHST12, CISD1, CKS1B, CKS2, CLDND1, CLEC2D, CLIC1, CLPTM1, CLTB, CNIH4, CNPY3, CNTRL, COMT, COPE, COPS3, COPZ1, COTL1, COX17, COX5A, COX6A1, COX6C, COX8A, CPNE1, CRIM1, CRIP1, CRYBG1, CSK, CSRNP1, CTLA4, CTNNB1, CTSW, CXCR4, CYBC1, CYTIP, DAZAP1, DBI, DBNL, DCPS, DCTN3, DCTPP1, DCUN1D5, DCXR, DDIT3, DDX39A, DDX5, DEDD2, DEK, DENND10, DENND4A, DGKZ, DHFR, DMTF1, DNAAF2, DNAJA1, DNAJB1, DNAJB14, DNAJB6, DNAJC8, DNAJC9, DNMT1, DOCK8, DOK2, DPP7, DUSP1, DUSP16, DUSP5, DUT, EBP, EDF1, EEF1A1, EEF1B2, EEIG1, EEIG2, EHBP1L1, EID1, EIF1, EIF4A1, EIF5A, ELOC, EML4, EMP3, ENO1, ENTPD1, EPS8L2, ERH, ERN1, ETV3, EZH2, F2R, FAF1, FAM111A, FAM53B, FASLG, FBXW5, FCMR, FDPS, FKBP1A, FKBP4, FLNA, FLT3LG, FNDC3B, FOS, FOSB, FRYL, FTL, FUT8, FYN, GADD45B, GALNT1, GALNT2, GBP2, GCFC2, GFOD1, GFUS, GIMAP5, GLO1, GLRX5, GMDS, GMNN, GNAI2, GNPTAB, GOLM1, GPAA1, GRAMD1B, GSDMD, GTF2I, GZMA, GZMB, GZMH, GZMK, GZMM, H1-2, H1-3, H1-4, H2AX, H2AZ1, H2AZ2, H3-3A, H3-3B, H3C4, H4C3, HADH, HCST, HDGF, HERPUD2, HINT2, HIPK2, HLA-DPA1, HLA-DPB1, HLA-DQB1, HLA-DRB1, HLA-DRB5, HMGA1, HMGB2, HMGN1, HMGN2, HMGN3, HNRNPA2B1, HNRNPA3, HNRNPAB, HNRNPD, HNRNPF, HNRNPK, HNRNPM, HOOK2, HP1BP3, HSH2D, HSP90AA1, HSP90AB1, HSPA1A, HSPA1B, HSPA6, HSPA8, HSPB1, HSPD1, HSPE1, HSPH1, ICOS, IER2, IER5, IER5L, IFI16, IFI27L2, IFI35, IFITM1, IFITM2, IFNGR1, IFRD1, IGF2R, IKBIP, IKZF3, IL2RB, IL7R, ILF2, ILF3, IMPDH2, INPP4B, INPP5D, INPP5F, ITGA4, ITGB1, ITGB2, ITGB7, ITM2A, ITM2B, ITM2C, JAML, JPT1, JUN, JUNB, JUND, KIF20B, KIF22, KIF5B, KLF2, KLF6, KLRB1, KLRC4, KLRG1, KRAS, LAGE3, LAMP1, LBR, LDHA, LDLR, LEF1, LGALS1, LIMD2, LMNA, LMNB1, LMO4, LNPEP, LRBA, LRP10, LSM3, LSM4, LSM5, LSP1, LTB, LY6E, LYAR, M6PR, MACROH2A1, MAD2L2, MAF, MAGOH, MAN1A1, MAP2K2, MAP2K5, MAP4, MAP4K4, MARCKSL1, MARK2, MAST4, MAT2B, MAZ, MBD2, MBP, MCTP2, MDH1, METRNL, MGAT4A, MIF, MPG, MPZL3, MRPL18, MRPL51, MS4A6A, MT-CO1, MT-CO2, MT1E, MT2A, MTHFD1, MVP, MYADM, MYCBP, MYO1E, MYO1G, MZT1, MZT2B, NAP1L1, NAP1L4, NASP, NCALD, NCAPD3, NCOA3, NCOR2, NCR3, NDUFA11, NDUFS8, NDUFV1, NELFE, NENF, NEU1, NFATC2IP, NFKBIA, NFKBIZ, NIBAN1, NKRF, NME1, NME2, NME3, NMRK1, NONO, NOP53, NR4A1, NR4A3, NSD2, NUCB2, NUDT1, NUP50, OAZ1, ODF2, ORMDL3, OTUB1, PA2G4, PABPC1, PAFAH1B3, PAG1, PAK2, PAM, PARK7, PBX4, PBXIP1, PCED1B, PCNA, PDCD1, PDCD4, PDCD5, PDIA6, PEBP1, PER1, PEX14, PFDN5, PGP, PHACTR2, PHF19, PHPT1, PIK3AP1, PIM2, PITPNC1, PLEKHF1, PLIN2, PLK3, PLPP1, PMAIP1, PMF1, PNRC1, POMP, PPIA, PPIB, PPM1M, PPP1CC, PPP1R12A, PPP1R15A, PPP2R1A, PRDX3, PRIM2, PRKCA, PSIP1, PSMA2, PSMB10, PSMB2, PSMB3, PSMB8, PSMB9, PSMC3, PSMD11, PSMD2, PSMD4, PSME2, PSTPIP1, PTBP1, PTMA, PTMS, PTPN11, PTPN4, PTPN6, PTPRA, PTPRC, PTPRJ, PTTG1, PYCARD, PYCR2, R3HDM4, RAB1B, RAB27A, RABAC1, RABGAP1L, RAC2, RAD21, RAD50, RALGDS, RALY, RAN, RANBP1, RANGAP1, RARA, RASSF1, RASSF3, RBMX, RCOR3, RDX, REL, RESF1, RGCC, RGS3, RHEB, RHOA, RIN3, RIPOR2, RNASEH2C, RNF115, RNF149, RNF213, RPA1, RPA3, RPL10, RPL10A, RPL11, RPL13, RPL13A, RPL14, RPL17, RPL18A, RPL19, RPL21, RPL23A, RPL27A, RPL28, RPL29, RPL3, RPL32, RPL35A, RPL36, RPL36A, RPL37A, RPL39, RPL41, RPL5, RPL7A, RPL8, RPL9, RPLP2, RPS12, RPS13, RPS14, RPS15, RPS15A, RPS16, RPS18, RPS19, RPS21, RPS23, RPS28, RPS29, RPS3, RPS3A, RPS4X, RPS5, RPS6, RPS7, RPS8, RPS9, RPSA, RRM1, RUVBL2, S100A6, S100PBP, SAE1, SAMD3, SARAF, SASH3, SCAPER, SCPEP1, SDF2L1, SEM1, SEPTIN7, SERINC5, SERPINB1, SERPINH1, SERTAD1, SET, SH2D2A, SH3BGRL, SHMT2, SIK3, SIT1, SIVA1, SKAP1, SLA, SLBP, SLC25A3, SLC25A5, SLC2A3, SLC2A8, SLC35D2, SLF1, SMARCA2, SMARCB1, SMC1A, SMC3, SMC6, SMCO4, SMG1, SNRPA1, SNRPB, SNRPD1, SNRPE, SNRPF, SNRPG, SNX18, SNX9, SOCS3, SON, SPOCK2, SPPL2A, SPTBN1, SRP14, SRSF10, SRSF2, SRSF3, SRSF7, SRSF9, SSH1, SSH2, SSRP1, STAG1, STARD3NL, STAT3, STAT4, STK17A, STK17B, STK4, STMN1, SUB1, SUMO2, SUZ12, SYNGR2, SYNRG, TAGAP, TALDO1, TBC1D10C, TBC1D4, TBC1D5, TC2N, TCF7, TEX30, TFDP1, TGFB1, TIGIT, TIMM10, TIPARP, TLN1, TMBIM4, TMBIM6, TMEM106C, TMEM123, TMEM179B, TMEM59, TMPO, TMX1, TNF, TNFAIP3, TNFRSF9, TNFSF14, TOPBP1, TOX, TOX2, TPGS2, TPI1, TPM3, TPM4, TPT1, TRAPPC1, TRIM28, TRPS1, TSC22D3, TSEN15, TSPO, TSPYL2, TTC39C, TTN, TUBA1A, TXN, TYMP, UBALD2, UBASH3B, UBC, UBE2K, UBE2V1, UPP1, UQCRQ, USP1, VAMP5, VAMP8, VDAC3, VEZT, VOPP1, WARS1, WDR83OS, WSB2, XCL1, XCL2, XPO1, YBX1, YPEL3, YPEL5, YWHAE, YWHAH, YWHAQ, ZC3H12A, ZC3HAV1, ZDHHC12, ZEB2, ZFAND2A, ZFP36, ZFP36L2, ZNF331, ZNF706
